Gene lists read by software from the paper's tables and supplementary files (Rummagene). Names were converted to human gene symbols, whatever the organism studied; row order is not kept.

Genes (17): CD4, CD40, CD14, CTLA4, ENTPD1, CCR7, CR2, CD8A, CD38, CD27, CD24, CD19, PTPRC, TNFRSF18, CD86, CD80, CD69
Column: jitc-13-4-s002.pdf-2-Antibody

Paper: PMC11979601
